Paper: PMC6447879
Gene lists read by software from the paper's tables and supplementary files (Rummagene). Names were converted to human gene symbols, whatever the organism studied; row order is not kept.

Column: ijpr-17-173.nxml--Unnamed_1
Caption: hand, in interaction network, degree is a much better predictor of essentiality (29) (see **Table 2**)  Hub-bottleneck nodes with high centrality properties (degree and betweenness) are the determinant of the essentiality of genes in the interaction network. The nodes are descended based on degree valueESR1DRD2GABBR1TNFαCDH2
Genes (8): CDH2, BDNF, GRIN2B, DRD4, GABBR1, SLC1A1, DRD2, OLIG2
